Paper: PMC9563334 (part 2 of 3)
Gene lists read by software from the paper's tables and supplementary files (Rummagene). Names were converted to human gene symbols, whatever the organism studied; row order is not kept.

Column: Table_1.xlsx-Biomarkers_2_clusters_of_b_cell-Unnamed_1
Caption: Click here for additional data file
Genes (2497): PLGLB2 XK SLC22A31 PPP2CB CCSAP CCR2 ATP2C1 TMEM198 CDC45 FAR2 LAMA3 CTNNAL1 EVC2 CALB2 TSTD2 BMI1 KISS1R ZNF711 OIP5 SLC2A4 RCN1 TMTC2 MTMR12 FSD2 COL9A2 CRYBG3 VILL CACNA2D1 POC1B-GALNT4 SYCE2 PLCG2 ABCA12 AMPH NUP188 TBX18 COL3A1 PPP1R36 FRK MT1A POMK DUSP28 PRKD1 WNT5A ZNF792 SLC2A12 OMA1 XCR1 SLC7A6 FOCAD KCNJ10 HID1 CHPF ZNF273 ROBO4 SLC5A3 SLC12A8 ZNF829 PDZK1 LRRC8B LRRIQ3 CR1L TBC1D30 POLM SGCD ALPK3 PPOX CRADD CUBN MRPL40 TP53BP2 SLC38A10 TUBG1 MOGS MAPK8 H2AC13 CEP112 CD19 GLB1L RERGL ALG1 SPTBN2 CFL2 KNG1 NMNAT2 EIF2AK4 ZRANB3 CCDC122 MRTFB TENT5C ROBO3 SPHKAP B4GALT6 CLCF1 KLF8 LRRTM4 MAP4K3 C17orf58 TRIM66 DNAH2 HNF4A ADGRG5 TSHZ2 UBR2 MCUR1 CASP10 POLA2 SYP TTLL7 SLC22A17 C1orf74 PDLIM3 HMCES SLC22A6 TRIM55 METAP1D SIRT7 ADCY6 EPHA10 MYH7B FAM86B2 HM13 CHST9 COL4A5 LDHAL6A OSBPL3 GRIA1 NET1 ARHGEF28 TP53BP1 COL9A3 CCDC198 MSANTD3 CSGALNACT1 SLX4IP SPICE1 YIPF2 VOPP1 MFAP3L PLEKHA8 LIN52 OXCT1 CIMAP1B PNPLA1 ZNF133 CCDC32 A1BG UQCC4 DEPDC1 GTF2H3 DNHD1 FRZB C4B ZNF707 MAD2L1 PIM2 PHKA2 SCAMP5 LAD1 SHD TMEM94 ZNF627 PHF8 CLDN2 TCIM PIK3CG RBM6 MYO6 WNT11 PDIK1L H2AC18 HABP4 NDUFAF6 UBE2J1 PRMT7 NPIPB2 NRL LRP6 KDELR2 GALNS RBKS MROH9 SLC38A4 POC1A ESR2 H2BC15 NGLY1 MT1H CACTIN TJP1 SUSD4 FBXO48 SMIM35 PIGO VASN SACK1D MYC ATG2B CHST2 LONP1 MYO3B P4HA2 DUXB PCOLCE2 ATOSA CACNA1H C10orf95 SRP68 LYG1 PRDM15 ABCG2 CBX7 PTGDR2 EIF4E1B IL33 SDF2L1 COCH GOLGA3 BDNF AP1S3 SYVN1 TMEM88 SAMD5 LIPE HSPA13 MRPS10 TTLL12 GIPR CHURC1-FNTB VSIG2 KCNN2 MYO1C GJC2 MZB1 CLCC1 OXGR1 KBTBD3 CFAP20 CCNF SLC22A4 TPTE2 MSX1 DPH7 RWDD2A ANKRD28 IL26 ITGA1 PPP1R14A CFAP251 SLC25A46 CECR2 GIGYF2 CFAP70 ERN1 UAP1 CASKIN2 FIGN TACR1 UBE2O BHLHE41 FN3K PCDH11X THSD1 LTBP4 RASIP1 HBD MUC5B AJAP1 KATNB1 CELF4 SCN2A SEC13 ZNF804A TLNRD1 TMEM39A RGPD2 FANCA OVOL1 ST6GALNAC4 LINS1 CCDC183 HSD17B8 NOL12 TP73 ZNF554 TGFBR3L PTPN5 MAP9 MYH3 GARIN1A ZNF727 TLL1 DENND2C GNB3 NOTCH3 CHRNA1 GJA5 TRMT13 SETD6 CLPTM1L CDC42EP1 UGGT2 DPYSL3 RAPGEF4 DNAH8 NRAS ATG5 GRB14 LUZP2 GNMT WHRN PCBP3 INSYN2B HYOU1 SUN1 ZNF436 RHOH LRRC75A B3GALNT2 DUS2 IL6ST SCRN1 ANGPTL8 TMEM156 FAM219A ANXA9 CCDC134 DHTKD1 TPH1 USP31 LRRC37A ANKS6 NUCB2 TUT4 MIPOL1 SSPN HIBCH KCNIP4 ZNF517 MTUS1 ZNF490 TSSK6 ARHGEF16 NRSN2 GTF3C4 RABEPK FBXL22 ZFAT RAD9A MED6 ST14 CADM1 SPTBN4 MAGEF1 ZNF658 TSPAN9 DYNC2I2 TIFA ANGPTL1 SPINK2 SH3GL3 VWF ZNF843 SMIM36 MBNL2 GPR160 UBE2H ETFDH FBXL6 DGKI GPR22 TOP6BL KDELR1 FAM13A INSR SPOCK1 MARVELD3 NME4 SDR42E2 MEI4 VWC2L RABGAP1L PIGA ADH4 FOXM1 FMO3 ELAVL3 AQP3 PNOC ACOT2 PIK3C2B CDKL4 ALMS1 TARM1 SLC39A7 ZNF664 TET1 CRISPLD1 PRRC1 EFHC1 KDELR3 NPB BEX5 RARS1 SH2D3A PACRG PDE12 ZBTB2 ADAMTS19 CCDC110 DLL4 ODC1 NCAM1 SRPX2 ATXN7L2 TIGD3 CNTNAP5 GOLT1B C10orf71 GPT2 C3 SAR1B RAB15 SPINDOC SOX5 MEGF11 IKBIP IPO8 NBEA MYBBP1A SEC11C LRRK1 CPNE5 FOXI1 CTRB1 IZUMO2 EPHX2 PTPN3 AFF2 WDR5B EBAG9 ZNF596 EGFL8 UCN DNAJC2 MBTD1 SREBF2 PDIA4 AKAP17A NDUFV1 RUSF1 IFT20 PIK3CB AIM2 DSP UBALD2 TGFB3 VPS13A ACTL10 NEB PIP5K1B HOOK2 SFXN2 CADM4 ZNF512B CRY2 TMEM208 DESI1 SIX5 GEMIN8 ADAMTSL3 TMEM14A PDIA6 UGT2B7 KLF13 SMIM14 ST7L WWOX PLGRKT ADGRV1 TACC2 AGT TTC21A DET1 PDE10A COPZ2 ABCA3 BRPF3 SLC30A8 HIVEP1 HDLBP PELP1 DDOST FANCE PREX2 RGS16 ZNF775 CDK6 CNKSR1 ATP6V1E2 TAF5 IFIT5 TUBG2 INTU GLRA1 TMEM132C OR3A2 TMEM201 BMF CCDC146 H2AC16 MAGI3 TMEM182 INSRR CEP57L1 AGMAT CPB2 FNDC3A H4C8 GRID2IP PRDM12 DPY19L2 MT-ND6 SARDH NDUFB11 ADAMTS9 FBXW10 AP5Z1 BICD1 CES4A ZBTB38 ESYT3 ZBTB43 OSBP2 BMP8B LRATD1 PRB2 OSTC LAPTM4B MYOT PTPRS MDK UHRF1 AHCY LMTK3 CHODL HCFC2 RNASEH1 EXD3 TIPE1 TMEM108 B4GALT1 H2AC19 EPPK1 GABRR2 EME2 FAM114A2 EAF2 SLC17A5 LENG8 AMPD1 FAM174A SHANK3 SLC8A2 CLDN14 EPHA3 SLC12A4 MATCAP1 RECQL5 DNAJC10 CDKL5 INTS1 SLC37A4 TNFRSF13C ZC3H13 LRRC34 RAP1GAP2 DYNC1I1 TRIM24 SLC16A12 ADAM19 LRTOMT FAM181B FRMD6 CRELD1 COL10A1 PLPP7 SETD4 COG3 CNTROB PTPN2 NAV3 TIGD7 PPARGC1A AK9 TKFC SP3 CCDC3 NRG2 BOC AKR1A1 DEPTOR TMEM263 LRRC49 IFT43 MRAS ADAMTS12 BIRC3 LRRN1 SYNE3 CA5B PORCN KNL1 DENND2B SLC45A1 DCC KLF16 LDAH ZBTB45 SCFD2 GOLGA2 ADRA2C USO1 DTWD1 SLC25A44 AQP1 LINC02210-CRHR1 FBXO2 HMGB3 KLHL17 IL5RA SFT2D3 DKK1 GABRE NTSR1 SCX OR2AG2 MYH14 BICC1 RASGRF1 MAPK10 H1-10 PXDN SH3GLB2 FMO2 RASGEF1C PIF1 SLC38A5 CPS1 CAPRIN2 NFIB TRIM25 SEC16A H2AC14 GRID1 GPR63 MYO5B TPD52 FICD PEX14 L2HGDH AKT1S1 APLP1 NME1 ACOXL CAMTA1 FAM227B DAB1 VWA7 SLC6A15 DAPP1 LAMC1 CDPF1 UCHL5 LVRN SRPRB FBXO10 NRN1 ZDHHC5 TMEM107 GNG4 IGHMBP2 TOR3A RUBCN CCDC60 ABCC6 OSBPL10 ELN POU2AF2 RNF207 COL12A1 KLHL32 TEX14 ATP1A2 BUB1 RAPGEF5 SOX12 LGALSL UGDH TSPAN17 GAB1 CBY2 CLASRP DCAF4 NOVA2 CPAP CBY1 NEK8 MRPL30 PMS2 CFAP44 SPSB1 ZNF620 NANP IL15RA ANKEF1 TNFRSF18 ESR1 SCFD1 NFXL1 SLC30A5 TBC1D23 FAM219B MFSD2A POLQ TADA2B CKB FCRLA CBLN3 RFC5 SPMAP2L SUV39H1 AGFG2 IRAK2 SPRY3 NUDT22 LCAT NUTM2G NRAP PDXK SMOC1 PRB4 JMY PECAM1 CNOT12 INTS6 C16orf95 OPN1SW DELE1 ZNF684 ZYG11A PLEKHF2 BET1 IQCH TRIB1 XKR8 FERRY3 MOSMO SEC63 KCNIP3 MAPK8IP1 UFM1 PFKFB2 OSBPL2 KRTCAP3 CATSPERE JADE3 ANKRD33B VASH2 AMN CCDC85A SELENOM METTL8 SCGB2B2 AIDA ANKRD26 MROH8 CLIP1 INTS8 GPM6A NEGR1 OMG CCDC68 TTC28 SLC25A28 FAM194C OTUD5 AGPAT1 CCDC178 SYCE1L MCEE PKP3 CD27 BMS1 SYNE1 HDAC7 SCHIP1 EPHA2 CLXN AGRN KIAA0319L ACTR3C TMEM59 GMDS ETV7 PDC TSACC MYLK3 RBMXL2 IRF4 TMEM254 CDK17 PTK2B FAM186A PRND TMEM266 XRRA1 GOT1 DNAJC1 TEK UBC EXPH5 EFNA1 ALG1L2 PCDH1 RFT1 ACVR1C MAP2K6 IL17RB ZNF24 SLIT1 PTCHD1 PLXNB1 SLC6A9 WDR20 AARS2 MAPK11 CEP126 ZDBF2 JAM2 GRIK2 COL4A4 SCMH1 TSPAN10 CC2D1A TP53INP1 RNPC3 TULP2 APLF SLC7A14 ASMTL VPS36 ARSA PKP4 DNAH6 EIF2D MRGPRF SIRT4 NCOA5 SCUBE3 H2BC11 CSAD FASTKD3 PNLDC1 DZANK1 GOLGA8A FANCD2OS PARPBP SMYD5 PLCXD1 NES ZNF212 SMYD4 CAPN2 GPC6 MLPH CISD1 ZXDB TTC29 CHPF2 ANXA3 NOL10 LGI1 TBCEL WIPI1 RHOD BCLAF3 RAPGEF3 LRWD1 PTP4A3 LIN9 TMEM125 ADGRG2 EXO1 UGT2B17 MTDH RIT2 HHLA2 EMC9 B9D1 MMRN2 CASP3 SLC9C1 GUCY1A1 KCNH5 BTLA RAB40B IRAG2 MNS1 CARMIL1 GTF2H2 ACY3 ICAM4 QPCTL VGLL3 LOXL4 EIF2AK3 LYPD6B SPCS3 DDX43 PCSK1 CELSR1 CRELD2 SURF4 GREB1 CXorf58 WARS2 ERCC6 LPIN1 PAPSS1 OLFM2 SLC9A1 WDR27 SPATS2 MCAT RIOX2 RBM11 PYCR1 KCNN3 GALNT14 GKAP1 IHO1 SLC39A4 AAR2 DRAM1 CNTN5 COL4A3 CHIT1 SRP72 ITIH5 NDRG4 ZFY RAB33B ANKMY2 RTL5 UBN2 PAPLN UNKL HAS3 H2BC21 PPP2R3B ZNF282 EZR AIF1L SERINC2 PPP1R16A QPRT FGF12 MOCS1 SVOPL BLNK HYI P3H4 SLCO5A1 TAC4 SERHL2 GPS2 NUDT10 CABP4 ZBTB9 CHEK1 SLAMF1 DOCK9 UNC119B MAP10 ZC2HC1C PTCH2 GID8 RAPGEF2 TTYH1 ACTL8 PMM2 POLR1E TIRAP MON1A TMEM116 SLC38A12 HSPA5 AMDHD1 NME3 NTNG1 KIAA1217 MARCOL ARL13A CXCL13 CBFA2T2 MAP3K9 SLC39A14 SLC36A3 NLRP14 TAFA2 ARHGAP44 ABCB9 B4GALT2 BAG6 ATPAF1 TRAM2 SLC22A5 GLOD5 ST6GAL1 P2RX1 CCDC120 NEBL ESYT1 SEC22A THSD7A ARFGAP1 SLAMF7 CTSV SOX17 FAAH HEMK2 LNX1 ITGA6 HTR4 WDR64 ADM2 ARMC5 CTHRC1 ERMP1 FTSJ1 TJAP1 CFAP210 ATCAY AMER2 TAB1 QTRT1 CREB3L2 CD34 RUVBL2 MED20 ANKRD24 DDIT4 AFDN LARP1B SAMD12 ZMYM3 GID4 HAL ACSS1 UTP14A FRMPD4 CPE SRP54 APOLD1 USP6NL ACSF3 INSC HIC2 PTPRB ITLN1 HSPA12B BAP1 FGF2 ASPM CHRNA6 LRRN2 GRIK4 PIP5KL1 PYGO1 SIRT3 FADS3 CD180 CCPG1 RNF123 RAB2B GORAB RRBP1 LAMA1 ZWILCH MCF2L MAGEE1 ZNF883 PTCHD4 N4BP3 CALU EPGN E2F8 ADGRL4 TMEM163 RETSAT TM7SF2 LYPD2 DPEP1 DMGDH PRPH2 CHRNA10 RAB3B SOX18 ARL16 PITPNM2 TRIM29 NOPCHAP1 CDH1 PTK7 ACSF2 BTG2 FBP2 E2F4 TIMM44 EBF3 JSRP1 FGF22 PRB3 SLC44A1 FAM78B IARS1 HERPUD1 NIPAL1 SYNDIG1 MBTPS1 WNT6 CD40 ZNF555 KRT27 KAZN MORC4 DNAJC3 TMED5 MND1 RASD1 RAB3IP PIP4K2C SMOX RINT1 SRBD1 SLC1A4 DDX28 CEACAM6 C9orf153 ANKRD36B CPSF4 KALRN PEX39 BCL11A CLINT1 MRPS24 SRGAP3 USP37 LAX1 IFNLR1 KATNIP BRMS1L CFAP57 RBFOX3 RNASEL KCNJ6 CIC PNMA6A ITGB6 SLC5A10 ASB3 SMC1B CLEC2L SCNN1B KLC4 REPIN1 ZNF213 ATG4A ZDHHC18 ALAD C1orf146 DDX4 MSI2 ARFGEF2 MPI NFKBIB BMP6 CERCAM RELB TCHH PLEKHG7 SYT9 CHRM5 PNKP TMEM205 BSCL2 ENTPD7 FAM43A SAMD11 GNG7 RPP25L GGT5 MT1HL1 CYP4F12 ZNF384 ARHGEF17 FBXO5 PRKD2 ZNF215 H2BC12 EMC7 LIMS2 CAV2 DCAF10 SMIM13 EPB41L4A CAPN14 UBE2M TSKS AARS1 UBE2T CORIN LTK MYCT1 CLPX EIF3B FARP2 S100A3 ACADL GBF1 ZCCHC7 GRXCR2 IQCM MZF1 NKAIN2 SLC51A JAG1 CLCN2 STIL DLGAP3 PDZD9 CFLAR RABAC1 SRM H2AC4 MICAL3 ANG GMPR CNDP1 DTX3 FBXO36 PPL WBP1 MT1M VPS35L MN1 PIEZO2 KIAA2013 CLVS1 ETV3 KLK11 ABCG8 GCNA PRSS27 TANC1 BNIPL PSKH2 TDG ZSCAN25 STON1 PKHD1L1 METTL1 VWA3B FBXL14 CHRNB4 MCC SHISA8 RCL1 RARS2 ITM2C NT5DC2 RAB30 MPC1 ADAM28 CDC42EP5 MGAT3 LSS TEX10 TLCD4 CCNYL1 PUS1 HPSE2 APC2 TSLIG1 GOLGB1 CEP57 SLC6A16 CFAP410 CEP170B SLC16A1 CABLES1 VWC2 NELFA SIAE SPRY1 CCL17 SLC35F2 SYT1 ZFYVE19 CD79A C11orf96 CCDC78 GLS TBCE PLXNC1 PSAT1 ZKSCAN4 FITM2 MT1G ZNF433 KCNMB3 DTL SPCS1 AREL1 MAGED1 KLHL5 TEX29 MORN1 FBXO43 RAD54L SOX4 SRR H4C3 UBE2G1 ISG20 DIRAS2 DPP3 PRSS51 CRYBB2 NWD2 SHBG ATP11B GCN1 CKAP2L TRIP10 COL1A1 BIK TNFRSF4 R3HCC1 GOLGA1 VAMP1 NRDC POU2AF1 RIPOR1 OSTN PLEKHH3 CSRP2 SEC62 TXNDC5 POU2F3 ZNF782 COL27A1 CARNS1 GPC5 ABCC2 FAHD2A LNP1 TLCD2 OPRD1 PTPRD FBXO16 CSMD3 RIC1 CLPTM1 SLC16A13 SPNS3 ZNF35 PTPRG TPST1 PARD3 BCO2 UCHL1 TXNDC15 CDYL ZNF225 KHDC4 POP7 BANK1 RAI14 IL12A ZNF891 ELK3 UTY CD200 OR2F1 RPUSD1 HS3ST4 BMPER OOEP TEDC2 SEC23A UVSSA NAPB C14orf180 CLIC6 ROGDI ASRGL1 HSD17B1 SETBP1 KLHDC1 TGIF2-RAB5IF TRIM47 ERCC3 SLC7A1 HDGFL2 DBF4 ARFGAP3 CNTN3 ZRANB2 CLDN3 CEP162 KCTD8 FNDC3B TTC8 INKA2 PDE5A PPEF2 ALKBH2 IGF1 RGMB CENPM DUSP5 ZC3H11B EHMT1 SOX7 TUT1 MTX3 MKI67 TBC1D22B ZNG1E COMTD1 SND1 TPM4 ST3GAL2 GLCCI1 NPIPB15 AGL SPIRE2 KANK1 CCDC144A KLHL14 IDUA CD38 ZDHHC16 STAG1 PPP1R9A EFCC1 ZNF674 METTL22 DDX11 WTIP KCNK17 H3C10 MED16 MRPS31 CDK14 C1QTNF12 GOLGA8H GBA2 PGAP6 DDX51 INPP5A MFSD11 STK33 GBP7 PRKCI DPAGT1 ATF5 NECTIN1 REEP1 DAPL1 ARHGEF5 RUVBL1 H4C5 GRHL1 ANAPC1 MINDY2 PC RPP14 AKAP3 THSD8 MRPS2 NUP210L THOP1 UCP3 FCHSD2 FBXL7 SEC23B PTPN1 EFCAB7 AMMECR1 GPHN PKN3 CARMIL3 SHMT2 SLC12A3 H4C2 HHAT ARX BTNL9 DPY19L3 SLC17A9 MAP3K6 SLCO4A1 FKBP11 BFSP2 GPRC5A PTPRF RHBDD1 CDKN1A IGL NAGLU PDZRN4 MESP1 TFB1M IGSF11 ATP2A3 HSPA2 ITGA8 WNT5B ERC2 HJURP AURKB PYY XRN1 FAM3C GNL3 TMEM120B IFI27L1 SGIP1 LONRF1 TASP1 AK7 RGN SPINT1 KCNJ13 RGP1 FAM114A1 RBM24 NYAP2 ZNF500 CHAC1 GPR4 SEL1L3 H2AC8 KDM5D MYDGF TENT4A SGPP2 TRIM72 DNLZ ZNF417 LMAN1 MIER3 FKBP2 PRPSAP2 COX18 GCAT MLEC TNC DNAAF11 FOXP2 PPM1K FZD4 NFKB2 ZNF184 PDK1 SYNC HOXA9 COPS7B GNA11 CMTM8 PDP2 SLC22A15 ARVCF TBL2 ABHD15 CCM2L GRIN3A PIWIL2 CSRNP3 IFRD1 PUDP PGM3 ARSG ELL2 ADAMTS13 MRPS9 VARS1 TPX2 CADM2 DPY19L4 TDRD9 CLSTN3 KDR PRDX4 E2F5 WDR47 NEDD9 TSPAN13 SLC33A2 DOK3 RBM20 STYXL1 THRA ADTRP ALDH1A3 PRMT1 SPNS2 WDR97 CHRNE PPAT TNFRSF8 DEFB124 CPEB4 STOX2 HLA-DOB SCN11A PHLPP1 CD99L2 TXLNB LIN7A TECPR2 SLC41A2 RALYL PROM2 ALG14 C20orf96 H2AC6 HIGD1C NEIL1 SYNPO2 FAM234A FKBP7 TMEM238 GRIA3 PNPLA3 TSHR CRYBG2 SLC9A2 CYP4B1 LPCAT4 DAP DNAH3 NDOR1 ELMOD3 PGF DDX1 NMRK1 GPRASP1 ABCA10 NIPAL2 FNTB SFXN4 TRAM1 DERL1 LRRC32 PPFIA3 SERTAD2 RCC1L TMEM52 EYS ZBTB22 MDM2 VWA3A TSSK3 WBP4 TMED10 DOP1A EXD2 WBP2NL NFE2L3 AMZ1 PSMA8 PAMR1 PREB P3H3 ARID3A ALDH1L2 IFIH1 CRAT RAB40C STARD5 ZNF223 PDIA5 FAM187B NCOA3 CCNB2 AGPAT3 SMG7 ANKRD37 SLC16A4 PTGFR TMEM42 RND1 BLK SLC25A22 OTUD7B PELI1 PDZD2 CGREF1 SPATC1L EFNA4 PLS3 RIGI PANK4 PLA2G2D CDCA3 FKBP14 CYYR1 ZNF12 EEF1AKMT4 UMAD1 TXNDC11 POLR2J2 MEF2C TMEM184B P2RX5 PEBP4 RIDA POLR3A PDCD1LG2 EFHB GRK4 ARCN1 UGGT1 AGBL3 MALL TEX9 RASGRP3 OGT FZD6 OLAH NXPE3 RFLNA SLC38A2 PCF11 POLR1C SUDS3 MYO5C OR2AJ1 ZC2HC1A IGFBP2 STARD7 KIRREL2 DPCD ZBTB34 ACADVL ZNF341 COBLL1 KLF15 SIL1 PKDCC CHRNG RHEX GRIN2D CAV3 ALG5 FAM3A HSH2D ATP2A2 GAS6 IGLL1 TLCD1 TCTN1 HELQ ZNF248 RPS6KL1 SLC30A10 TRAPPC8 YARS2 PLS1 GATA4 AVEN SULF2 FAM107A AMOTL2 PGBD2 ADAMTS1 MXD4 RAB8A ZNF592 MLLT3 DDR2 C12orf43 PERP JCHAIN SEC61B RBM33 NLE1 MYO1D PGAM5 GLS2 CDK5RAP2 TECPR1 ERAP2 FANCB ZC4H2 ZBTB32 HOMEZ KCND2 CEP63 ILDR1 HMBS ZBTB8A SYTL1 B4GALT3 COPB2 CPNE4 DRC11 PANX2 CCT6B PAX6 TMEM184A LRGUK DKK3 PCDH15 DNAAF1 AFG2B SLC25A45 APOL4 U2AF2 COL24A1 TENM3 ZNF358 MAN2A1 ARHGEF25 ZNF112 TUFT1 HSF4 MYBL2 SMTN ZNF513 MACC1 KIF4A MOV10 MIS12 STARD6 EML6 SPATA3 CCDC6 TCEAL2 WNT10A EDEM1 CDCA2 ZNF165 PPP1R2C PLPP5 S100PBP CREB3 GFPT1 TRIM61 LRRC4B ICAM1 MOXD1 ZNF460 ANTKMT ASCC3 ANO4 AGAP6 LEAP2 SPAG4 AADAT MYPOP BCL6B PAX5 HSCB IQSEC2 H1-2 CCDC192 HSPG2 STT3A GLG1 ANKRD53 USP46 HMGCR PMEPA1 TSLIG3A HDAC6 TFIP11 KIAA1958 LYSMD3 KRT18 TEAD4 ORAI2 BCL2L2 PXMP2 RBBP6 MAPK13 CADPS2 PXDNL TIMELESS SRL SEZ6L2 SLC15A2 IRX3 SLC25A20 ALDH6A1 TNFAIP3 TMC7 XRCC3 TMEM214 C1orf53 AKR1D1 ADAM22 DHRS11 AMBN SRRM5 ACLY PIR DERL2 PTPN20 LRRC75B UBE2QL1 CDC23 SULF1 CIB3 CYP46A1 EPHA7 LMTK2 OXCT2 TEAD3 SEC16B RASGRF2 PRCD SPACA9 RTKN CKAP4 FAM161A ATAD3C PHF10 ARL14EPL EARS2 C1QTNF4 TNFRSF13B DZIP1 MIEF1 BCL2L11 ACVR1 ALDH18A1 SH2B2 EPHA6 USP40 RTKN2 CLIC4 DDB1 PRR36 BAD PPCDC TMEM45A HSP90B1 SLC2A5 SIX4 DENND6B HACL1 NUAK2 TNFSF10 FN3KRP TARS3 ZHX2 MANF DENND1B SIGLEC5 NEXMIF TNS2 DYNLT2 ZKSCAN7 MANEA ZNF107 MED13L WIZ MAGT1 AGO1 ECI1 BRCA2 THAP2 ERC1 NCOA7 NAT9 EMILIN3 DLG2 RND2 MCM6 NAF1 HOOK1 ARF4 MNMIP1 OPCML TAS1R3 PALM2AKAP2 AGBL2 CPEB2 PABPC4 IDE ACOX3 KLHL42 POGLUT3 EIF5AL1 TDRD12 KCTD1 GLO1 BRINP3 C11orf24 SWT1 ISCU PAH CALN1 HOMER2 C16orf96 CRLF2 CYP3A43 USP7 PHGDH ZSWIM4 CD80 CYP4F22 EEF1A2 SLC35G5 NIPA2 CBFA2T3 NUDT13 TASL UBAP2 MEST BMX SDK2 YIPF3 APOF MBD4 CEP83 GLI3 ZNF678 SLC25A36 PAWR RABEP2 MAP1B ZNF827 CEP128 SERP2 FBN1 MAP3K13 SMPDL3B DNM3 GMPPB FASTKD2 KCNK12 P2RY8 SGSM2 PCDH17 HCN2 ACKR4 IRF2BP1 ZNF346 CIBAR2 CFAP54 SHCBP1 SYN2 CSTF2 OARD1 RBP2 WDR88 ZBP1 LIAT1 TSGA10 MOGAT1 C4A SLN PLPP1 ASNS LARGE1 ADD2 JPH3 HSF5 CDH9 PIM3 SNX25 GSTT2B ZNF608 RNF113A PAPPA2 CSF2RB CX3CL1 PLOD1 SEC61A1 CDV3 SIPA1L3 SPIB BFSP1 DEPDC1B XBP1 DIPK1A SFTPD SETD9 NRG3 CLSPN ZBTB21 FCRL5 C19orf73 ABCA5 GLDC ARL6 HSPA12A ITGB4 PRSS21 TAF4B NOX4 DPP10 BMAL2 KCNK10 PAIP2B SEC14L1 HAUS5 FAM135B PLXNA3 ENAM ENTPD4 USP44 CNTN4 SDHAF1 NFKBID ZNF77 CTXND2 PODXL2 PARM1 RERG GPR75-ASB3 YARS1 SARM1 SEC24D THTPA CNN3 SLC10A7 TLK1 CLSTN2 KIZ GET1 XPOT PHTF1 MAP3K19 MTMR4 CTPS1 CCDC42 ARHGAP11B GLIS1 CTTN LRIG2 OVOL3 ING1 UBFD1 TCEAL9 NUGGC CST6 ART4 PDE6B SEL1L TMED7-TICAM2 SEC31A TRIP11 PRDM1 ZNF486 FUT8 RRP15 STRBP ACVR2B CDH2 ZFR2 ULK1 SLC25A12 TNFRSF17 METTL2B KIAA0513 CUL5 IGLL5 MTMR7 ZEB1 DYNC2LI1 DNAL1 IQCB1 RAD52 C3orf70 KCNAB1 SSR3 ZNF219 PDE6A FCRL2 TRIM45 GRM8 HIPK2 PALB2 RALY SLC2A7 QRSL1 MRPL58 ULBP1 DNAJC6 MIS18A RP9 SLC35G1 MOK CDKN2A CYP3A5 TRAF3 ANLN CAV1 ASXL3 NR1H3 AGBL5 LRRC17 MON2 TRPV3 LUC7L2 TLE1 ZNF614 PRRT3 SLC3A1 DENND5B MTHFD2 TBCCD1 C3orf18 DUS1L TNPO2 MRM3 CCNE2 MEF2D RAD9B HMMR PM20D2 CTU2 CHDH AKAP12 C8orf33 ADGRF5 CUL7 MIXL1 DLGAP2 CLEC17A STC1 MEGF8 CCSER1 GRIP1 EIF3J DNAJB11 SSTR3 OXT BCAR1 CLMN POFUT3 H2BC5 SPATA2L USH2A PPIC AAAS DNAH12 RCBTB1 PPP1R1C GPR156 SDC1 ARHGAP42 FBXL18 SLC25A42 SSR4 VAT1L SLAIN1 HEPHL1 SYDE2 TAFA5 KNTC1 LRRC45 PKD2L2 GLT8D1 GADD45A ANKRD2 CCDC88C NAA11 LAMB2 FZD7 WHR1 FBXO33 ST3GAL6 CRYGS ECE1 EXOC4 NUDT4B CSTF1 SPATA32 RBM27 ROBO2 GRAMD1C TCF3 POU2AF3 NRARP AKAP1 STXBP5L L3MBTL4 TTK SIK1 HAGHL CHAC2 H4C16 EML5 KCNV2 DOCK6 ZNF232 LRRC4 CEP85 ELAPOR2 CYGB ZNF860 MAN1A2 ERGIC2 DSN1 NDST4 FEN1 TMC4 DYRK4 MAGEB10 CEP97 SLC16A9 GTPBP2 IRS1 NTAQ1 MYH10 SNAP25 MST1 SEC24A LAMP5 GPR146 DIO2 ZNF543 PPP6R2 CYB5R5 VPREB3 PADI4 FAM149A MAP1A TBX3 SNRNP70 SELENOS KIF2C BRF1 FAM120AOS RBSN ARHGEF38 GDAP1L1 MEI1 SEMA3F STOX1 CNGA1 SCRN2 STAMBP BRSK1 KIAA1191 MEIOC DEFB131B TRHDE TMEM250 NOL3 DGCR6 RHBDL3 MAFF RALGPS2 SOBP SLFNL1 C2orf92 NEO1 ALG9 BRIP1 SAXO6 MYOCOS MS4A5 IL6 GPR180 GREM1 ROR1 CCR10 LRP8 CASTOR2 ERLEC1 GSE1 FAAH2 SPDYE2B GORASP2 NCMAP SLC35B1 FOXRED2 GREB1L DPPA4 POMZP3 FRMPD2 CLMB STK11IP SYN3 MS4A13 ANO8 SLX4 IZUMO4 ZBTB26 NRROS MEIS1 ADAM18 MTRF1L PTGES3L AKAP9 INCA1 SMIM18 APOL1 RASSF6 PLAG1 CMTM4 SEMA3G DOHH GPSM2 SLC50A1 UBE2E2 POPDC1 B4GALT7 GGH VEZT DCAF13 H2AC12 FER1L6 MYEOV UNC45A ACAD8 ZMIZ2 TCF19 PROB1 KLHL6 PARP2 SPCS2 SLC30A4 CFAP418 ZNF66 DNAJB9 SERPIND1 CHN1 STAP1 AKAP19 RPL36A-HNRNPH2 NINL ZNF507 TIMCC PITPNB ZNF214 PALM RAB17 EHD2 FBXW7 POLR3H HCFC1 TRPV1 CPHXL DERL3 ZNF770 UGCG HMGN4 CA13 PKIG NFX1 TCEAL3 PPFIA4 TRIM26 ARFGEF3 RBAK-RBAKDN POLR1G H3C12 ZACN F8A3 ADAMTSL5 MISP3 RAD17 EID2B GPR157 SLC30A3 LARP1 SLC7A5 EBF1 DBT PGR CRACR2B SGSM3 B3GNT8 COQ9 ARMCX3 USP48 MYPN KANK2
